Paper: PMC8252845 (part 43 of 57)
Gene lists read by software from the paper's tables and supplementary files (Rummagene). Names were converted to human gene symbols, whatever the organism studied; row order is not kept.

Column: mmc5.xlsx-TotalGO-Unnamed_449
Caption: Multimedia component 5
Genes (142): SDCBP2, CCRL2, ARID1A, FASLG, SMAD3, CDKN1C, FOXG1, ALK, RBFOX2, TSPAN14, UQCRFS1, NEDD4L, MAP3K14, TGFBR1, ZFP36, CBR4, CCND3, DHFR, MTTP, CDK1, FOXO4, OXTR, ABL2, RICTOR, ZNF611, MAF, KDM2B, SFRP4, SPIN1, HDAC2, PIM1, TRAF7, PROX1, FHIT, NKX3-1, IL13RA1, PIAS3, NCOA3, RPL11, FGFR2, SHC1, GNAI2, LEFTY2, BRCA2, ASZ1, CD24, ZEB1, RET, NR0B1, IRS2, MMP16, MAFB, NR4A2, PHF14, ALDH5A1, HSPA8, RAB11FIP2, HDAC1, BCL2, HIPK1, TNFAIP3, PIK3CD, FOXO3, HDGF, FBXO11, TRIM8, ADCY9, XRCC2, SERPINI1, FMR1, TAB3, IRF5, TRAF6, ERBIN, YOD1, CAPN6, COMMD1, ROBO1, ACTR2, NEO1, CCR6, TGIF2, CCDC88A, ATG4D, MCL1, KDM3A, PTGS2, BDNF, BACE1, JAK2, CD40, WEE1, IER2, TWF1, HSPG2, MET, DYRK1A, KLF6, MTOR, EIF4A1, ALOX5, BCL2L1, ENG, DVL1, HOXA1, RERE, LGR4, TGFB2, FCGR2B, POSTN, GPC3, CDKN2A, MACC1, MT-CO2, TOPORS, SP7, ADAR, MYO1D, TNFSF11, PURA, FOXM1, POR, ITGB3, G3BP2, ALPK2, SATB1, FLI1, SIRT7, KREMEN2, TMED7, PSMD9, HNRNPK, STMN1, PLXNB1, PRKCD, NR5A2, CAV1, TRAK1, BAG1, IMPDH2, LCOR, TET1

Column: mmc5.xlsx-TotalGO-Unnamed_450
Caption: Multimedia component 5
Genes (141): PBX3, FZD5, IRF4, TRAF6, PAK4, FGF8, TBC1D9, PRMT5, AGO1, SOCS4, PROX1, PPM1A, PDGFC, TAB2, CLU, MRPL18, FXN, MTPN, ANP32A, PCBP2, AR, TLE4, BID, NTRK3, AXIN2, TLR3, ADCY6, MET, HTR3E, RAD51, FGFRL1, GATA3, TFAM, SCAI, ABCA1, ENG, NCOR2, ID1, NDRG2, ZFP42, INSIG1, ZEB2, SPDEF, BRCA1, ADCY9, CXCR4, DMAC2L, ACTB, NFYC, SRC, NR0B1, ILF2, CDKN1A, CHRM1, ATG2B, BCL11A, ULK1, FAS, TRPS1, MTAP, NFIA, TNFAIP3, KSR1, TBK1, LOXL2, DEFB4A, PIK3R1, INPP5J, NABP1, MTOR, RORC, HIF3A, CXCL2, BRD7, PLAUR, LDLR, IFI27, SETD2, IL6R, GDF5, ERGIC3, CASP7, PADI2, ARPC5, ABL1, FZD3, TIAM1, CCNL1, STAT5A, SERPINB9, MYO1D, FOXP1, HMGA1, BMPR1B, TFEB, HNRNPD, IFIT2, POU2F1, HDAC1, FOXO3, FOXN3, RBL1, ARNT, SMAD3, GRB10, PCNA, RET, SYNCRIP, GNAI1, TNFSF13B, IKBKB, DAXX, NR1H3, CREG1, NTF3, IL10, POLE3, HOXB3, PTBP3, KDM3A, CAV1, SCO2, SMAD5, LGR4, KLF13, CCDC88A, FASN, SPRY1, APP, PRKCH, RNF2, BGLAP, WWP1, TGFB2, POMC, ATG5, TNIP2, TP73, SFRP4, GPNMB, BMPR1A

Column: mmc5.xlsx-TotalGO-Unnamed_451
Caption: Multimedia component 5
Genes (142): ZFPM2, CDKN1C, LGR4, ACSL1, SH2B1, RAN, TSPYL2, CREB1, RNF2, ACVR1B, RPL11, TCF21, EXOSC2, GATA3, NODAL, NEFL, EDN1, MAP2K3, GOLT1A, BMPR2, NCSTN, RASSF5, MAFB, CD40, ZNF248, JAK1, TRADD, IGF1, TRPS1, CDC25A, KLF12, SMURF1, NAIP, MAF, BTK, TGIF2, ROCK1, DTL, CAMK2G, WNT7A, IRS1, ULK1, INPP5J, DAB2, PTX3, EIF4E, BACE1, POLE3, TRAF3, GRM7, PRKCD, MTHFR, RNASEL, SATB2, ERCC2, LRIF1, ARPC5, CREB5, PAX6, SHANK2, HSPA8, SREBF1, ROS1, ADAR, ING5, CRIP2, FZD5, MAP3K1, PTPRF, NFATC2IP, ELN, BCL2L11, AKT1, CD44, MMP1, CDKN2A, PTEN, UBA7, TAF9B, ZNF513, ZFP42, PIM1, IARS1, RASSF2, FCGR2B, SMAD1, NCOA1, HOXA9, EIF3A, PKN2, SOCS3, HSPB2, BCL11A, GSTP1, SLC34A2, ONECUT2, HRAS, CENPF, MAP3K7, LOXL2, CSF1, HMGA2, SETD2, PRKCZ, ZNF28, PBX2, EIF4G1, MASTL, DNMT1, FOXG1, TBC1D9, HDAC8, NKX3-1, KLK10, DDR1, TET1, FKBP1B, FOXQ1, TGFBI, STAT1, FAS, RELA, GREM1, SGPP2, MALT1, SIVA1, H2AX, PIK3C2B, LIN28A, KDM3A, PIK3R1, FOXP3, CXCL8, IFNB1, TET3, HIF1A, AGO1, QKI, XIAP, MAP3K14, PCDH9, SRR

Column: mmc5.xlsx-TotalGO-Unnamed_452
Caption: Multimedia component 5
Genes (140): MTSS1, HDAC1, PADI2, E2F2, FOXO1, CA2, SMURF1, SOD2, BRCA1, NEDD9, TNF, KLF4, ATAD2, CCNE2, FLI1, IGFBP3, TET3, SH3GL2, NEDD4L, ROS1, ATG4B, SNX6, SRSF11, JUN, HNRNPK, LIN28A, GLI3, NCOA3, SPDEF, ACTG1, BCL6, CCL7, NFATC2IP, RELA, HMGB1, BASP1, PA2G4, ATG4C, CDC27, ZEB1, ID1, PRPS1, FOXC1, ILF3, ESR1, PPM1A, BACE1, TFRC, CLOCK, PRKD1, ATG2B, GSK3B, HOXB3, PRMT5, KSR1, GATA3, SREBF1, HIF3A, SLC16A1, SUFU, PTPN14, IL13, CREB1, SMAD1, ST7L, NR5A2, ATG16L1, ZNF561, CD24, ERN1, RNASEL, COPS5, ABL2, ATF6, TET2, FOXO4, PICALM, REST, CASP7, ZNF513, IL10, NCSTN, TBC1D9, SP1, TNFSF13, XRCC2, MAFB, ARHGEF2, FZD6, PPM1D, CAMK2D, PTBP3, TYMS, CXCL5, MYB, SEMA4D, LHCGR, BNIP3, RASAL2, HIF1A, TGIF2, BMI1, MAP4K4, FLOT2, GCFC2, RECK, SRC, BMPR2, HSPA8, MRPS27, RAB18, RXRA, ZEB2, E2F5, KDM5B, CNR1, FANCA, PBX3, MMP9, YES1, VLDLR, IL6, RPS7, SYK, PLAUR, ROCK1, PDGFB, TBXT, PRKDC, FOXE1, MAP2K1, BTK, JARID2, VEGFA, BMP7, FOXP1, CHEK1, RAC1, TGIF1, FGF8

Column: mmc5.xlsx-TotalGO-Unnamed_453
Caption: Multimedia component 5
Genes (146): FOXO4, CAMK2D, NLK, CASP8, ABL1, TRAF6, ATR, ETS2, ZNRF3, MAP3K7, FOXP3, DEDD, STK11, HSPG2, CCR1, ANAPC1, NR5A2, ZNF652, DOCK4, BACE1, SPRED2, REL, TSEN15, BDNF, SOCS4, KDM2B, PRKCB, POLE3, VEGFA, SMAD4, INPP5F, GSK3B, SYNCRIP, PROX1, IL12A, TF, STX16, MAP4K4, TGFBI, SMC1A, TP73, TCF12, CKAP5, HIVEP2, HOXB3, COPS6, CCL20, RELA, PCK1, RCAN1, ACTR2, HIF1A, MALT1, CCN1, DKK1, BID, OLR1, PBX3, KLF6, GRM4, WWC1, AR, CXCL2, BUB1, RUNX2, SMAD5, ALOX5, YES1, TAB2, PAPPA, LHCGR, MT-CO2, SOX5, AIFM3, INPP5D, NABP1, MTA1, SNAI3, SAP30L, NR3C2, DNMT1, RAB13, IRAK1, TFEB, MMP1, ERCC2, TET1, CAPRIN1, MUC1, GCFC2, RHOC, CROT, YBX1, SECISBP2, HDAC8, DRD1, BCL6, SPHK1, CHEK1, S100A8, ITGA6, BSG, ACSL4, ONECUT2, RUNX3, NR1H4, RAB5B, PEA15, SH3GL2, CHD9, CDKN2A, E2F1, TLE4, WWP1, SOCS1, RBBP4, PDLIM7, MRPS27, CSF1, IARS1, E2F2, PTPN2, TFAP2A, BMPR1A, KLF4, FHIT, YAP1, EDN1, AKT2, JMY, HAS2, TSPYL2, CCR6, FOXP1, NKX3-1, SP7, ZIC3, NFIB, TNFRSF11A, IKBKB, ING5, GLI3, LATS2, BCAR1, HOXD8, RAD50

Column: mmc5.xlsx-TotalGO-Unnamed_454
Caption: Multimedia component 5
Genes (143): ESR2, FXN, REPIN1, LGALS9, FASLG, BMI1, RGS5, ZNF217, BCL2L1, GCFC2, UBR5, TRAPPC2, PPP2R2A, MYBL1, ARHGEF2, AR, POLR1H, RPS6KA4, ARNT, S100A9, G3BP2, JAK3, BRCA2, RASSF2, LDLR, STK11, EFNA3, STOML2, ROCK1, UCP2, BTRC, SATB1, AURKB, H2AX, RAB23, KLF11, TXNIP, PDHA1, PIK3R1, DAPK1, FZD7, AKT2, POMC, JUNB, BASP1, MDM4, RAB14, BACH1, SMC1A, EGLN1, SP7, ADAM12, IFITM5, ACSL4, SRC, DAXX, TCF7, TCF12, PTTG1, HIPK1, PLAU, BCL6, TERT, LIN28A, PTGS2, ESR1, RXRA, HMGA1, BRCA1, GPS1, CYP8B1, NF1, FOXC1, SET, PBX1, MMP1, DAPK3, CD276, BMAL1, ARHGAP12, MYC, HIPK3, HSPG2, TLR7, CAV1, S1PR1, SYK, RBL1, VIM, COL4A2, YAP1, HTR1B, PAX6, CREB1, PODXL, CCR6, PPP1CC, DDR1, IARS1, ILF2, SOX6, ARL5A, CDKN1A, IRS2, MYLK, SLC35F2, NFAT5, SIRT7, SOX2, IL25, SMAD5, GPR85, TFAM, PAK4, ELN, MTOR, EIF4G1, RAC1, TICAM2, RBBP4, FGFR3, UBE2N, ANP32A, ZFYVE9, CD40, ABCA1, PIM1, BID, HDGF, TGFBR2, TGM2, PRKG1, FKBP1B, TGIF1, TET2, REL, FLOT1, TTF1, TNKS2, KLF15, JAK2, SKI, BMP2

Column: mmc5.xlsx-TotalGO-Unnamed_455
Caption: Multimedia component 5
Genes (138): STK4, HDAC1, PRKG1, RDX, S100A8, RASSF1, TRAF6, KMT5A, CYP8B1, CAMK2G, TRIM24, TRAPPC2, CCR6, INPP5D, TPM1, IRF4, RHOA, NAIP, IGF2, ACVR1B, INHBB, RAB24, TTF1, ABL2, PRKCZ, ATG2B, BRCA2, CDX2, HIF1A, ACSL1, FGFR1, CSF1R, ROS1, ONECUT2, SCO2, BMAL1, RPL11, BID, MYBL1, SLC2A1, FRZB, PAX3, HDAC2, IKBKE, KDM3A, ANP32A, TBK1, CDC42, RAN, CDH5, CHEK1, HNRNPA1, SPDEF, MASTL, RAB14, KLF12, CXCR2, KLF6, FOXO1, HSF2, HDAC6, HMGA1, TOPORS, TGFBR2, FGFR3, RHO, CDKN2A, SOX2, CEBPB, MRGPRF, TRIM32, NR2E1, FCGR2B, IRS2, DNMT3B, LDHA, SNAI3, PTEN, QKI, AGPAT2, DAPK3, SEMA4D, MAP3K5, SUZ12, TGIF2, PROX1, MARF1, RPTOR, MYB, DVL1, ACTG1, PPARG, FOXO4, TGFBR1, ALK, EZH2, ILF2, CAMK2D, TNK2, RNASEL, PROS1, IRAK1, AXIN2, PIM1, UBQLN1, IL6, CIT, VEGFC, PAK2, SPRED2, SUFU, SYK, OXTR, PMEPA1, POU2F1, CCL5, ILF3, HMGA2, RAD50, TRPS1, COL1A2, ADAMTS9, KDM2B, ZEB2, IFNB1, HNF4A, MXI1, DR1, DLL1, KDM5B, NRP2, FZD5, NLN, CBR4, MMP9, HSPG2, PGR, SIRPA

Column: mmc5.xlsx-TotalGO-Unnamed_456
Caption: Multimedia component 5
Genes (140): VAMP2, DDIT4, FOXO3, NKX3-1, PDLIM5, TFAM, SMURF1, TFAP2A, S100A8, HMGCR, CAPRIN1, FGFR3, ANXA2, CYC1, MYB, DEFB4A, XRCC5, CDC42, FEN1, VGLL4, NR5A2, SOD2, GRB2, MMP16, ONECUT2, FANCA, LEFTY2, CYBB, HMGB2, OXTR, HNF4G, FXN, MATR3, NEDD4L, NFKBIB, MYBL1, HDAC2, FOXE1, HDAC1, HIF3A, ABCB9, NR1H4, CCL20, RASSF5, MALT1, CACNB2, FBN1, RAB23, SATB2, ULK1, TNFRSF11A, MTAP, UBQLN1, RXRA, SCAI, WT1, SOCS3, ATF3, SHC1, HIF1A, POLD1, POLE3, HDAC6, LIN28A, S100A9, BAP1, DAXX, SETD2, PKIA, LASP1, RAX, SECISBP2, FOSL1, CYLD, COL4A2, GREM1, PCNA, INHBB, PPP1R10, BMP7, SMAD1, FASLG, DKK1, BECN1, NCOA3, POR, MRPL18, DAPK3, IGF1, TGIF2, QKI, NLK, IGFBP3, TCF12, COL3A1, RAD21, XPA, PTPRF, COL5A1, GPC3, HIVEP2, MASTL, GPNMB, BMPR2, BTRC, TRAF3, PIK3CG, HDAC9, MCM8, CHUK, TP53BP2, ADAMTS9, CDKN1A, TGFA, MCL1, BCL6, ABCA1, TRAK1, ARID1A, TCF21, RAB13, HSPA8, MEF2C, TRAF7, CYP8B1, JPH2, SERPINH1, ABL1, IRAK1, SP7, SDC1, CDH5, NCAM1, CDC7, MECP2, APOA5, EPHA2, IL25, BRCA1, SIAH1

Column: mmc5.xlsx-TotalGO-Unnamed_457
Caption: Multimedia component 5
Genes (139): TFEB, BMAL1, DKK1, GPS1, MPL, POU2F1, PTPRD, ECM1, PLAG1, RXRA, CDKN2A, KMT5A, WWC1, SYK, PRKAA1, CD276, TSPYL2, E2F6, ACSL1, ITCH, BASP1, TBXA2R, ALOX5, PDLIM5, NAA10, E2F2, KLF6, THRB, TAB2, IRS2, JAK2, FOXO4, POSTN, BMP2, SMARCA4, BMI1, PCBP2, BMPR1A, TP73, XRCC2, ARID2, NEDD4L, MYD88, DVL1, HIF1A, CHUK, PIK3CD, VAV3, TFRC, LGR4, DKK3, FMR1, TOPORS, TGFA, CASP8, NR1H4, HDAC8, CTNNB1, VEGFA, CDC25A, SP7, KLF4, SSX2IP, CCND3, ONECUT2, OTUB1, TFAM, ULK1, RAB12, FBN1, ID1, CAPN6, SCAI, PBX2, ARHGEF2, KDM2A, RAN, TRAF6, CLDN1, EN2, PCBP1, RPL11, MORC3, PHLPP2, STAT1, SNX6, BNIP3, ATF6, ERN1, PRKCH, CAMK2G, GRM4, FOXC1, GDNF, TGFB2, IKBKB, TCF7, GLI3, HDAC2, PTPN11, PA2G4, HNRNPD, AKT1, PTEN, FGFR1, GSK3B, TLR4, S100A9, ETV1, ANP32A, IER2, TIAM1, ZBTB4, RAB1B, PRDX6, TAF9B, CEMIP, ESRRA, NPNT, PER1, PIAS3, PIK3C2B, PSMD9, MAD2L1, IL17A, DNMT3B, TNIP2, TRIM32, DAPK1, VLDLR, ANK2, KREMEN2, KIT, TRAF7, AMD1, PDGFB, TET3, ERCC2, ZFP36

Column: mmc5.xlsx-TotalGO-Unnamed_458
Caption: Multimedia component 5
Genes (141): ATF3, SLC16A1, ANXA1, FGFR2, ABCC2, SMAD1, BRMS1, CLU, NTRK3, TGFBR2, AMOT, NFATC2IP, CCL5, AR, ELOVL1, POMC, STMN1, ESR1, ING4, MECP2, MYC, CD40, SIVA1, SH2B1, ADAM12, SOCS2, IL17RB, RFX6, RASGRP1, MXI1, RXRA, MCC, SMARCA4, ATG4B, CARD10, SECISBP2, ARID1A, CARM1, AKT2, FLI1, SPDEF, IRF5, CAMK2G, FSCN1, IGF2, PRMT5, SRC, RASSF5, NFIB, GDF5, BMPR2, CDKN1A, ATAD2, BMP1, RAB5B, IKBKB, EMSY, IGF2BP2, ELAVL1, SKI, MITF, SIX2, HSPA1B, KLF12, THRB, BRCA2, PKN2, FOXE1, SMN1, HDAC8, SOD2, BRD7, ERN1, DEFB1, HNRNPA3, BTRC, CLDN1, TREM2, TP53I11, CXCR2, MEF2C, CENPF, DYRK2, HSPA8, EPHA5, ADAMTS9, OTUB1, GRM4, TCF21, MAGI2, ZEB1, NR0B1, ZEB2, VIM, PTGS2, ENG, GLUL, NR4A2, FOXP3, CDKN2A, CALCR, PRDM1, E2F2, PTPRF, CDK19, ZNF561, TRAK1, SOX6, MET, STK11, SPIN1, MYBL1, PTK2, WASF3, NR2E1, DVL1, CREBZF, NR1I2, LZTS1, PRKDC, MYB, HPGD, CAPRIN1, ANK2, EGLN1, CREG1, NABP1, SMAD5, KLK6, BRCA1, ARHGAP19, DEDD, ILF2, GATA3, TLR4, HSPA4, RAB1A, KDM5B, CUL5, APAF1, CASR

Column: mmc5.xlsx-TotalGO-Unnamed_459
Caption: Multimedia component 5
Genes (142): LATS2, IRF5, BRCA1, PBX1, NLK, TRADD, ATF6, NFAT5, STK40, ECM1, NR4A3, HNRNPK, RAD50, DLL1, ABCA1, DUSP2, ACTB, IRF4, GRIA2, CREBZF, PPARA, RXRA, FMR1, ARF4, NCKAP1, FGFR1, FBXO8, INSIG1, SP1, XPA, SCO2, ID1, BMPR1B, SPHK1, PTPN11, MRE11, LIMK1, SPRY2, ROBO1, IFNB1, MSC, ESRRA, TAB3, ABL1, PKN2, SRC, KLF6, BMPR2, CRKL, SMARCA4, ANAPC16, COL4A1, SYK, INTS6, OTUD7B, S100A8, CREB1, KDM2A, MRPS27, PCK1, TCF7, HIF3A, ZIC3, PRKCH, NR1H4, ERBB4, PSIP1, VSNL1, CXCR6, PKIA, SLC2A1, PBX2, FSTL1, CTNNB1, CD274, COPS6, HSPA8, LIN28A, ILK, TSPAN14, PCNA, ACVR1B, HOXD8, GRB2, VEGFC, MAP3K12, DICER1, CYP11B2, MITF, FASN, GSK3B, WWC1, MTOR, ZFP42, CUL2, TRAF6, NR5A2, ENG, PTP4A3, TOB2, PRKG1, TSPYL2, TSPAN1, PAX3, SOCS2, FLI1, IL12A, DPYD, PRMT5, EGLN1, NR2E1, HDAC2, PTPN14, QKI, LDOC1, MMP14, NR1H3, CPEB2, PTPRF, NOS3, VLDLR, RNF2, HPSE, CD8A, PLXNB1, EIF3A, SNAI2, AGO1, PRKCD, MALT1, PGR, MYLK, TET1, SFRP4, PAX6, KLF4, ANXA1, EDN1, TFRC, MAP3K5, HDGF, TNIP2

Column: mmc5.xlsx-TotalGO-Unnamed_460
Caption: Multimedia component 5
Genes (140): TFAM, PIK3CG, ENG, FOXM1, IARS1, IL10, KLF4, S100A9, BCL6, MCM8, RAD51, RNASEL, EXOSC2, FSTL1, ZBTB11, YES1, HSF2, ETS1, AGTR1, NR4A2, KMT5A, FBN1, SERPINB5, LIN28A, TRAF6, IGF2BP2, COPS8, JUNB, CXCR4, CCRL2, FASTK, NRP2, AGO1, FOXP3, SMURF1, ROBO1, AGO4, PRDM1, STK11, MTOR, LGR4, MYBL1, MASTL, JARID2, IRS2, CTNNBIP1, HMGA2, HIPK3, NFYC, NR4A3, GATA3, NTN4, WT1, MALT1, TET1, FGB, H2AX, FOXO4, ING4, BCL10, APAF1, TRIM24, FCGR2B, KDM2B, ISCU, TACC3, SLC11A2, FLI1, UBQLN1, CCN2, RNF43, NKX3-1, DLL1, SOCS1, RASSF2, CASR, E2F2, LEFTY2, PTGS2, ZFYVE9, CASP8AP2, TFRC, ILF3, ADRB1, PIK3CB, APOA5, TSPYL2, SNCG, IRF9, NTF3, SH2B1, CHEK1, DNM1L, RICTOR, SIVA1, CHUK, FZD3, REPIN1, SERPINI1, LDLR, HSPA8, AR, WWC1, CXCR2, RARB, DRD1, POLD1, SPRY4, ANG, JAK2, TP73, FOXE1, CLOCK, CREBZF, PRKACB, UBE2N, MECP2, ITCH, CSNK1A1, BBC3, CACNB2, RBL1, ACTB, TET2, CDX2, BRMS1, ETS2, CDKN1A, DKK3, IL6, TGFBR1, ZNF513, AURKB, PROX1, CPEB3, DEDD, XRCC5, FGF8, NCOA1, IRS1

Column: mmc5.xlsx-TotalGO-Unnamed_461
Caption: Multimedia component 5
Genes (138): PPARA, CARM1, TNFRSF11A, PEA15, E2F5, BAG1, PRKACB, CCNL1, SNAI2, FUT4, PRKCB, RASSF2, LATS2, MAP3K7, S100A8, H2AX, HMGA2, RAB24, EGLN1, SERPINI1, TDG, NEFL, SUZ12, RFX6, PTX3, SYK, MAFB, PTMS, GDF5, HUWE1, XPA, AMD1, LSP1, HDGF, AGO1, EIF4A2, WNK1, FOXO1, BACE1, CYP7B1, AKT1, VGLL4, AR, PTCH1, ZNF28, RBL1, KDM2A, HIVEP2, DICER1, TRIM71, HLA-G, HSPA1B, ADAM9, INSIG1, FZD5, AQP4, PRDX3, HIF1A, PDGFC, DNMT1, PPP2R2A, SMARCA4, PCK1, IER2, MAP3K9, FMR1, KDM4A, CCRL2, FHIT, SP1, TRAF6, TLR3, FOXC1, NSD3, HDAC9, RABEP1, CDC14A, OLR1, KLK6, ZEB2, PAM, TGFB2, JAK3, TNFRSF12A, ING5, EYA1, MBNL3, CRTC1, MSC, COL4A2, DVL1, SMAD1, SKI, PADI2, FOXO4, MYLK, ABCA1, ITGA6, PIK3R1, HNRNPK, CD276, MDM4, TGIF2, HDAC2, FXN, PSAP, MEF2A, CBR4, SIRT7, RBAK, ZNF611, WNT4, RNASEL, ID1, CIT, ADAMTS6, GRM7, AGO4, LDHA, FLOT1, LEFTY2, SP7, PTK2, TCL1A, PGR, PTTG1, PHF14, FBXO11, VEGFA, SOCS2, CPEB3, ATG4A, NFYC, PPARG, MYO10, THRB, ATF4, ESR1

Column: mmc5.xlsx-TotalGO-Unnamed_462
Caption: Multimedia component 5
Genes (143): PBX3, PTPN9, WWC1, RECK, IL6, EFNA3, SDC1, S100A9, CCNL1, TGIF2, TFAP2A, SDCBP2, ROBO1, PTP4A3, PRKCE, PSMD9, HSPG2, PIK3CD, METTL3, HSPA8, FASLG, DLL1, NRP2, FOXQ1, DPYSL2, PGR, POSTN, TBK1, H2AX, CNR1, UBQLN1, TFAM, CLTC, HMGB1, EZH2, CYBB, CALCR, HMGA2, NRAS, EMSY, MYBL1, SMC1A, RAB23, PBX2, HSF2, APAF1, HIPK1, ETV1, SECISBP2, LCOR, PAK2, FGG, MAPK7, FOXP3, FBN2, ILK, PKN2, SDHD, HIF1A, NFIB, AKT1, MAP2K3, DEK, FZD3, FZD6, TACC3, GCFC2, CDK1, INPP5D, GNAI1, SMAD4, NEO1, NEDD9, SRSF11, ELMO2, DKK1, COL3A1, PDGFA, FOXO3, YBX1, TGFB2, PIM1, PROX1, NR0B1, ITGB3, RBFOX2, CDK19, GPC3, NR3C2, ILF2, SPIN1, ETS1, LLGL1, MMP9, MEF2C, HOXB3, KDM5B, MRPS27, CXCL5, TOPORS, RORC, PIAS3, JUN, CCL5, PIM3, SOCS1, E2F5, DAXX, S1PR1, BRMS1, HIVEP2, TNFAIP3, LASP1, SMURF1, TSPYL2, GDF5, ZNF28, SERPINB5, ZNF611, CYLD, RAN, TNF, CYP11B2, CDKN1A, NEFL, CSNK1A1, VEGFC, SH3BGRL, DEFB4A, PTX3, GPM6B, MAP3K12, PURA, MAOA, ALK, CREB1, TRAF3, RBAK, TLE4, HMGCR, ANXA1, YOD1, TRIM71

Column: mmc5.xlsx-TotalGO-Unnamed_463
Caption: Multimedia component 5
Genes (139): UGT2B17, TGFBR2, FLOT1, PDHA1, CEBPB, GAS1, MEF2C, NTRK3, NCOA1, TPM1, IRF4, MYADM, FUT8, MAP3K12, SPRY2, IFT88, PPM1A, MYBL1, HMGA2, NR2E1, FGF8, BCAR1, KDM3A, MASTL, MTHFR, IARS1, NFYC, ADAR, ARHGEF2, SPRY1, PCNA, PTHLH, NCAM1, FOXJ3, BCL10, DAPK1, SOCS3, CDC7, ING4, NFIA, HSF2, SOX5, BMF, CENPF, CCR1, NAA10, IGF2BP1, TLR4, HDAC2, BID, WWC1, MEN1, DKK1, TGFBR1, ATG5, HRAS, BTK, MET, NR1H3, MYO10, HMGB1, FHIT, KLF15, BDNF, IRF7, LEFTY2, TRIM71, TERT, TFRC, DNM1L, HIF1A, TNK2, NRF1, POU2F1, ARID1A, HIF3A, STAT5A, ZNF611, HDAC1, SYNCRIP, SDHD, CREBZF, ACSL1, CDC25A, RORC, TBXT, PRKAR1A, SMAD1, PER1, ZFP36, BMI1, RAD50, E2F5, UHRF1, NR5A2, RARB, MRE11, ESR1, JAK1, TP73, PTX3, SOCS4, PRKCD, PTPN11, RYR3, E2F2, JAK2, SIRT7, IRS2, FOS, TRAF3, KREMEN2, PHLPP2, SH3GL2, BMPR2, NR1H4, ITIH5, ABL1, HIPK1, HDAC8, TF, BRCA2, PTPN9, RUNX2, NF1, HNRNPA1, ELF5, COL4A2, FOXE1, KDM2A, MAF, SMAD5, RHOA, GADD45A, E2F1, SMAD3, KIT, RBBP4, FBN1

Column: mmc5.xlsx-TotalGO-Unnamed_464
Caption: Multimedia component 5
Genes (138): SOX5, SPRED1, PTK2, TOPORS, HDAC1, PDGFB, LRIF1, UBA7, DAPK1, SIX2, IFNB1, SMAD5, PTHLH, EMSY, SPDEF, TBK1, IL6R, SOX2, ATG9A, FMOD, TGFB2, TLR4, EIF3A, HIF1A, AKT2, SNAI2, CTNNBIP1, PLAG1, PRKCZ, KLHL5, HSPA1B, BRCA2, PTPN14, ZNF28, TLR7, CSF1, KLF15, AKT1, IL17RB, SIRT6, IRF2, MYC, DNM1L, FOXE1, PTPN1, FEN1, PIK3R1, IRF7, FLI1, SKI, ITCH, SPP1, ALDH5A1, CUL2, ANP32A, TCEAL1, ZNF561, GATA3, XIAP, ITPR1, KDM3A, CDKN2A, ACVR1B, MAP3K5, TRIM32, TTK, CSNK1A1, HDAC2, COX18, IARS1, LOXL2, SAP30L, MYCBP, HOXA1, FGFR1, TNFRSF12A, TAB2, RHO, MCM8, EXOSC2, PTPN11, TMEM64, SRCIN1, GPC5, LCOR, PRKACB, GNA13, XPA, MAF, ROS1, SLC2A4, ARID1A, TCF21, SETD2, CDX2, BTG2, CDC14A, ZNF83, ETS2, ITGA11, BID, DDR1, JARID2, CASP3, TP53BP2, SLC7A6, APAF1, KLF4, ANXA2, GPNMB, CXCL5, NLN, LGALS9, KLK6, NCKAP1, SRC, ECM1, SLC33A1, IKBKB, SCAI, CYP8B1, CD24, LPL, SATB1, PBX1, NTRK3, PTCH1, ING5, MAP3K14, JAK3, SPIN1, E2F1, TSEN15, EPHA2, ID1, GREM1, IL6, RASSF5

Column: mmc5.xlsx-TotalGO-Unnamed_465
Caption: Multimedia component 5
Genes (139): CCR1, EIF4G1, PDLIM5, TOPORS, SLC34A2, ARHGAP12, BNIP3L, HSPA8, SOCS3, CLU, CD24, DYRK2, VEGFA, YOD1, TRAF7, YBX1, FXN, CREBZF, ACVR1B, RAB13, JUN, RND3, MED13, YWHAG, PRKD1, ELF4, HK2, ANXA1, COPS6, RTN4, OTUD7B, PPM1A, LEFTY2, FOXN3, SATB1, E2F5, SLC2A4, PRDM1, HMGA1, IGF2, SHC1, FKBP1B, HIF1AN, NLN, CASP7, HMGB2, NCKAP1, MTNAP1, TXNIP, E2F6, POLR1H, GDNF, TNIP2, FOXO1, DAPK3, MAPK9, STAT5A, NTRK3, ATF6, FBN2, AR, TSPYL2, MAGI2, MTOR, MAPK8, VLDLR, CIAPIN1, SOD2, DVL1, MRGPRF, PCBP1, DNM1L, CDKN2A, CREB1, HERC4, FLI1, RHO, GPR85, IL13RA1, SMAD5, CARM1, SOCS6, P4HB, TET2, UBR5, SUFU, PURA, TET3, HSPA1B, PRKCZ, EPHA5, SRCIN1, SET, PROX1, DDR1, ID1, FOXP3, ZNF611, EIF4E, RAB14, COL10A1, FRAT1, DMD, ACTG1, POLD1, BMP2, WNK1, GNAI3, MCC, SPDEF, HDAC8, BRCA1, MTAP, PTGS2, PIK3R1, RBAK, MYADM, TF, NET1, DUSP2, ITGB3, CASP8, NFIA, S100A8, LIN28A, ZEB2, KDM2B, NOVA1, FASN, SYK, KCMF1, MAP3K9, PICALM, XRCC5, PPM1K, SRC, MTSS1, NTN4, MYO1D

Column: mmc5.xlsx-TotalGO-Unnamed_466
Caption: Multimedia component 5
Genes (142): RNASEL, SRC, DKK1, HDAC9, MECP2, ABL2, DEDD, RNF2, AKT1, SGPP2, CREB1, LRRFIP1, CDK1, YAP1, HNRNPK, HTR1B, TNFAIP3, KLF15, HMGB2, TAB3, SAPCD2, SH2B1, RNF43, FLI1, PTK2, GPS1, SLC22A7, NR1H3, MRE11, FOSL1, MAP3K7, PTTG1, SECISBP2, NDRG2, LDLR, CAMK2G, PIK3CD, BRD7, SOX5, CDK8, HIPK3, ERBB4, STX16, JARID2, LIN28A, MAD2L1, RAD52, ITIH5, ULK1, IFIT2, IRAK1, CRKL, PMEPA1, JAK3, SDHD, FGFR2, CYLD, IRS1, ONECUT2, ARHGAP5, HMGA2, BMP1, MSC, GRB2, SP7, NFAT5, DTL, DUSP10, FOXP3, VLDLR, CRIP2, NCKAP1, ERBIN, PROP1, NR0B1, NTRK3, PIK3CB, SEMA4D, FOXP1, DAPK1, FZD5, TNFRSF11A, HSPG2, FOXO4, SATB2, NKX3-1, CTNNBIP1, TNIP2, RUNX2, SNCA, PRMT5, CSF1, CCND3, SMAD5, MTDH, CXCR4, TRAF6, BMP7, YES1, DAPK3, MYBL1, RORC, FXN, MTA1, XIAP, HMGA1, SDC1, RNF123, PDGFB, S100A9, SLITRK1, TNFSF13, FGA, TCF4, ARHGAP19, TLR4, SRGAP1, SRCIN1, SMAD3, CCL7, COL1A2, CDX2, SMC1A, SMAD4, TGFBR1, CDK19, KDM2A, SUFU, TIA1, HDAC2, MATR3, MXI1, SNX6, TFAP2A, PIK3CG, SYK, TAF10, BRCA1, AMFR, MDM4, BCL2, ITCH

Column: mmc5.xlsx-TotalGO-Unnamed_467
Caption: Multimedia component 5
Genes (143): PAK4, SMURF1, MXI1, ATG4D, ERN1, HOXA9, NFATC2IP, LLGL1, HOXB3, TRAF3, ABCA1, PIK3CD, PDHA1, PIK3R1, PRMT5, ITGB3, IGF2, TBCA, TET2, YES1, CTNND1, FOXO4, SOCS4, IRAK1, RERE, ARF4, CHEK1, PCNA, TYMS, STAT1, PRKCB, LIN28A, SPRY2, MALT1, MSC, HNRNPK, FGFR1, OTUD7B, MYO1D, TNFRSF12A, TNF, SDC4, RAB24, ANXA2, TLR4, FSCN1, UBQLN1, CUL2, BECN1, MEF2A, DMTF1, DNMT3B, INPP5J, MAD2L1, SNCA, HMGA2, IFITM5, ZBTB11, ARNT, TGFB2, SMN1, LZTS1, TOB2, DDR1, IKBKB, GRB2, EIF4G1, SFRP4, SPIN1, PPP1CC, ZNF611, GDF5, LDHA, MUC1, FASLG, BRMS1, P4HB, ZNF217, HDGF, NRAS, MMP3, WNT4, HPGD, RXRA, HIPK1, JUN, TNFRSF11A, EMSY, RAD50, UHRF1, HELLS, PTEN, HIF1A, RNASEL, XIAP, CTBP1, MYD88, MCM3, IRS2, FKBP5, IMPDH2, COL4A1, NR2E1, PPM1A, BTRC, KDM5B, RPS6KA4, FOXM1, PLXNB1, HDAC2, KDM3A, PRKAR1A, HIF3A, NR4A3, TBC1D14, ANO1, GSTP1, IRF7, XRCC5, PBX2, ONECUT2, RAD21, IGFBP3, WNK1, HTR1B, PTPRD, TGIF1, FAF1, CALCR, RBL1, CPEB1, SATB2, RASGRP1, IARS1, APOA5, AKT1, ERBIN, RHO, NEO1, FXN, FOXC1, ENG, SETD2

Column: mmc5.xlsx-TotalGO-Unnamed_468
Caption: Multimedia component 5
Genes (140): MAPK9, CUL2, COL3A1, TGM2, NABP1, SMAD5, IRS2, PRDM1, RERE, MGST2, REST, MASTL, ARHGEF2, KLF6, EYA1, POU2F1, INTS6, MAP3K7, NCOA3, RUNX2, HOXB3, IRAK1, ITGB3, LDLR, LGALS9, COL5A2, SNAI3, FGF8, TOB2, DR1, PLAU, LCORL, RBBP8, GATA3, ATR, MALT1, HIF1A, EN2, JUN, SYNCRIP, AGO1, IMPDH2, PLCXD3, CCDC88A, RAB11FIP2, IKBKE, SP7, SLC31A1, MRPS27, IKBKB, PDCD10, PROS1, CENPF, GRB10, RAB1A, HPGD, LZTS1, STIM1, HSPA1B, VIM, PKIA, MYC, FGFR1, FCGR2B, BMPR1B, PSIP1, UQCRFS1, SERPINB5, TNF, DET1, PRKD1, CCN1, TRAK1, SOCS6, FGB, PTPRD, NR5A2, HOXD8, ULK1, DAXX, FOXE1, HIVEP2, GSK3B, ZFP36, IER2, ADAMTS9, BASP1, MTTP, ARHGAP5, LIN28A, TNKS2, ERN1, S1PR1, FKBP1B, BMP2, PRKCD, SMAD4, TCF12, ITGA6, HMGB2, KLF12, ITGA11, FLI1, ERBB4, ATG2B, PDGFA, TFF1, GDF5, TLE4, WT1, STAT5A, ZEB2, PLK1, PRKAR1A, PIK3CD, ELMO2, RXRA, TTF1, LDHA, CREBZF, EIF4A2, NR1H4, ID1, MAGEA2, ZEB1, PRKAA1, CDKN1C, TGIF1, HIPK1, VAV3, HSF2, PPP1R10, UBR5, SETD2, RORC, GPS1, TLR4, GRIA2, BRCA2, HMGA2

Column: mmc5.xlsx-TotalGO-Unnamed_469
Caption: Multimedia component 5
Genes (137): GRIA2, ACTR2, TRADD, BCL7A, SATB1, ILK, IDH1, SLC33A1, MAP3K9, NKX3-1, TOMM20, CHUK, GSTP1, ADAR, PBRM1, UHRF1, HIF1A, MAGI2, TRAF6, INPP5F, MAF, MAPK8, SELE, TET3, TGFBR1, SRGAP2, JPH2, RICTOR, PAM, EIF3A, PAX6, BRAP, BMPR2, RAD51, WT1, HSPA8, CEBPB, PDCD10, WWP1, ID1, GPC3, GSK3B, MAD2L1, GNAI1, SPIN1, RASSF2, IFITM5, TCF21, UBE2N, DYRK1A, PTPRD, HDAC6, CDC14A, BMPR1A, WWC1, ESR2, RAN, TNFAIP3, POLE3, YOD1, FZD6, FASLG, HDAC2, FOXM1, STAT6, FOXO4, STK11, LRIF1, ACTG1, TAB2, ING5, MSLN, CCN1, TRAPPC2, PSMD9, NR4A3, DAXX, PKNOX1, PPM1D, BMPR1B, TLE4, MECP2, ZFP36, TFAM, CCL20, MTAP, FGF8, EDN1, ZNF217, DND1, CXCR2, DEFB1, TACC1, IL25, MTHFR, MAFB, SLC7A6, DPYD, BCL11A, PRKCH, CSF1, TACSTD2, RASSF5, DAPK3, HIF3A, CPEB2, BDNF, MTA1, VAV3, TSPYL2, GDF5, PRKAR1A, CD274, KLF6, PTEN, PPP1CC, ANO1, RUNX3, MAP3K14, FHIT, IGF2BP1, PTPRF, PTPN2, CDKN2A, DVL1, TBC1D14, BMI1, TTK, CYP7B1, TNFRSF11A, FOXP3, RET, S100A8, FLI1, MAGEA3, KREMEN2, PTPN14

Column: mmc5.xlsx-TotalGO-Unnamed_470
Caption: Multimedia component 5
Genes (133): VIM, SRGAP2, ATG4C, IRAK1, JAK2, FOXG1, SMARCD1, HNRNPK, RFX6, LIN28A, RBBP8, NABP1, PPP2R2A, DICER1, TGFBR2, SATB1, SIX2, PDIA3, UCP2, PDLIM5, ESR1, BACH1, DYRK2, HAS2, SUFU, BRD7, P4HB, HMGA1, CPEB3, STK11, JARID2, RNF2, PIAS3, CCL5, RAB1A, WWP1, DMD, PDCD10, GPC5, ATF6, SERPINH1, GRB10, TRIM71, FLI1, YES1, BRCA1, RICTOR, CHUK, ING5, BTRC, DND1, FOXN3, MTOR, MSLN, BTG2, RUNX2, ROS1, FAS, DNMT3B, TFRC, KLF4, GDF5, BMPR2, TGFB2, TP53INP1, ACTR2, JAK3, CD40, PTGS2, SMAD5, ALK, EYA1, FAF1, BAMBI, MAP3K7, KLK6, ID1, SIVA1, TFAM, RET, TREM2, PPM1A, RPS6KA4, TXNIP, CREB1, PBX3, ZEB2, ANP32A, NR1H3, FMR1, FBXO31, HPGD, TICAM2, ILF3, RORC, ACTG1, PRKCE, TNKS2, NR1H4, FOXO1, FEN1, RAX, ZNF83, NCOA3, ITIH5, IFI27, MYO10, CDC7, SLIT3, SPRY1, DTL, TLR3, TP73, TAB3, NOS3, FOXC1, GNAI3, IKBKB, PADI2, DAXX, BMI1, S100A9, POU2F1, CRKL, SUZ12, SMARCA4, MMP1, S100B, PIK3R1, PCK1, SP7, FOXP3, CCL20

Column: mmc5.xlsx-TotalGO-Unnamed_471
Caption: Multimedia component 5
Genes (139): ACSL1, BAMBI, KDM2B, BTRC, IRAK1, TNFAIP3, DMTF1, FASN, TP73, CXCR6, HNF4A, FOXQ1, VIM, MAPK7, RFX6, AGTR1, UBE2A, SUFU, NFIB, FOXP3, PCBP1, CDKN2A, GPNMB, VGLL4, TGIF1, COPS8, CASP8AP2, CHD9, WNK1, HSPA1B, PTP4A3, BAX, SYCP1, CDK1, CREB1, FOS, TTF1, BRCA2, CPEB1, BCL2L11, KLK6, ANXA1, SNX6, RBBP4, RPS7, MTSS1, TRAF6, PAX6, TCF21, LSP1, CACNB2, CAV1, AKT1, ATF3, HOXA9, CREG1, TLE4, IFT38, CSF1, MTPN, BTK, PGR, ILK, ROCK1, AR, FZD5, TBC1D2, KLF4, HOXA1, CYC1, PIK3R1, FGFR1, MRPL18, SLC34A2, AQP4, TLR3, BCAR1, MACC1, IKBKE, RNASEL, ALOX5, IGF2, BRMS1, PPM1K, NR0B1, HSPA8, TDG, PRKCZ, TGFBR2, RPL11, PTK2B, TFAP2A, SMN1, MMP9, ATG4C, GRIA2, MMP1, EZH2, RHOA, MUC1, CHUK, RASSF5, RAB13, FAS, SEMA4D, MAP3K5, SKI, HK2, ETS2, LOXL2, FLOT1, BMPR1A, RUNX1, FASTK, DYRK1A, TXNIP, NR2E1, DICER1, PPP2R2A, SP1, ERBB4, MAF, TRAK1, DAPK3, CSNK1A1, RAN, ARID2, PBX1, KLF11, ABCC2, PTEN, LDHA, SREBF1, ZNF611, SGPL1, CENPF, ACVR1B, CCN2, RAB18

Column: mmc5.xlsx-TotalGO-Unnamed_472
Caption: Multimedia component 5
Genes (135): PKN2, FOXM1, MAP4K4, LDLR, YES1, NFKBIB, NR4A3, TRAPPC2, CYLD, IRS1, ING4, TET2, CHUK, ECM1, PRKCH, STAT5B, MAPK8, MMP1, PDHA1, MECP2, ETV1, PSIP1, LIN28B, VLDLR, TNFRSF11A, NRAS, FANCA, RAB5B, SIRT7, CASP3, FOXN3, PEA15, CCR6, IL25, SMC1A, ENG, DAXX, FOXQ1, PRKCD, CHEK1, SMAD1, ALK, ATF6, CDKN2A, UGT2B17, CDC27, RICTOR, CD276, CEMIP2, NR1H4, IRAK1, NR1I2, HRAS, HSPA1B, PRKCZ, TBXT, RAD50, PODXL, RPTOR, RARB, SREBF1, MAP3K5, MDM4, SATB2, BECN1, SOD2, BNIP3L, FZD3, ANXA1, HDAC6, RUNX3, CD24, HIVEP2, NTF3, KLHL5, SRR, FASLG, PIAS3, GREM1, PTPN1, ITPR1, DVL1, NFAT5, CD40, SMURF1, NOD2, DHFR, TGFBR1, BRCA1, PPM1A, KLF4, CDK19, CAPN6, RAC1, BMP1, AMFR, PIK3CG, FXN, HMGA2, PROX1, MEF2A, IRF2, NAIP, NR1H3, CAV1, IGF2BP2, SOCS6, VEGFA, BCL2L11, CKAP5, PGR, SYK, BMPR2, PIM1, FMR1, PRDX3, MTHFR, ABL1, HECTD2, FBN1, AR, NEFL, RXRA, BTRC, SP7, NCOA3, HNRNPK, ILF3, IRF4, KLK6, PPP1CC, PCNA, RBBP8, SDCBP2, PTP4A3

Column: mmc5.xlsx-TotalGO-Unnamed_473
Caption: Multimedia component 5
Genes (135): TBXT, PRKACB, PCGF2, FOXP1, MAP2K7, CAMK2D, PLAUR, PTCH1, ABL1, TLR3, CCN2, CCL7, PDLIM7, DNMT3B, CPEB1, BMI1, PRKCZ, DNMT1, NCOR2, EYA1, EIF4E, PTPN9, EZH2, HOXA9, TXNIP, GATA3, MPL, NR1H4, LIMK1, CTBP1, BTRC, PIK3C2B, BMPR2, SP7, ID1, PLAG1, RYR3, POU2F1, SAP30L, TLR7, BRCA1, PIK3CG, PRKCB, TGFBR1, ELF4, PTMS, PICALM, HDAC9, MRPL18, TBXA2R, NKX3-1, FASLG, LASP1, FGFR1, SMC1A, AR, ERCC2, ANKRD46, PAK4, GNAI2, IL34, HIF1A, TLE4, SHC1, ESR1, VEGFA, FMR1, HDAC1, SRC, HMGA2, SLC35F2, ARHGEF2, IFT88, PSME3, ATR, ARF4, CCNF, CDX2, ARID1A, KDM2B, TNKS2, SMARCA4, JAK3, RAD51, HNRNPA1, KLF4, NR0B1, LDOC1, NTF3, CADM1, MET, SOX2, LDHA, ZFP36, CSF1, NR2E1, TGM2, SPRED2, DR1, ATG7, DRD1, HIPK1, LATS2, ROCK1, RARB, POR, BCL10, TNK2, EFNA3, CTNNB1, MYLK, ANXA1, BRCA2, WWC1, NFATC3, MCM8, RAX, ONECUT2, ZEB2, PBX2, PRDM1, SIVA1, PKP4, VGLL4, TRPS1, SYK, BACH1, PIK3CD, YWHAG, PBRM1, BMPR1B, METTL3, AKT1, DDIT4, MAP3K9

Column: mmc5.xlsx-TotalGO-Unnamed_474
Caption: Multimedia component 5
Genes (137): JAK1, NEDD4L, PKP4, MDM4, PBX1, IRF2, ACVR1B, KLF4, NOVA1, ITGA5, NRP2, HIF1A, DVL1, GPNMB, CHD9, LRRFIP1, SLC2A4, GAS1, FOXP3, PKNOX1, DEDD, AR, BCL2, CALCR, HSF2, MYBL1, NR1H4, SH3PXD2A, MT-CO2, TP53BP2, HSPG2, ERN1, ZFP42, NPTX1, ESR2, FXN, ZFPM2, TRIM68, S1PR1, ZEB2, ERCC2, PURA, STIM1, SCAI, IER2, CD44, POU2F1, FURIN, IFIT2, FBN1, KDM5B, SAP30L, PRKCD, BTK, EXOSC2, RXRA, MAP4K4, P4HB, CYBB, RASSF2, DPYD, ARFIP1, PTK2B, TRAK1, AGTR1, SPIN1, IKBKE, GLI3, DMD, ITGB3, EDN1, CLTC, MTHFR, APOA5, YAP1, CARM1, MTAP, RAB14, PBX2, OXTR, MRPS27, KDM2B, CYLD, FGA, FOXE1, IRF4, KLF12, FGB, PRDM1, TBXA2R, STOML2, FOXQ1, HNRNPD, ANG, SOX2, BMP2, TCF21, GDNF, SLC39A8, ETV1, MBNL3, FOXC1, ACSL4, BRMS1, NFAT5, CCL5, PROP1, PSMD9, PRKCH, DRD1, PTCH1, ARID2, AQP4, TOMM20, KDM4A, PDGFA, MAP3K7, ZFP36, ROBO1, SYNCRIP, CHUK, DNMT1, IFITM5, TREM2, RUNX3, PAX6, DNM1L, SLITRK1, ARID1A, CAMK2D, E2F6, NR4A2, SP1, PSMG1, CTNNBIP1, BCL10, GPR85

Column: mmc5.xlsx-TotalGO-Unnamed_475
Caption: Multimedia component 5
Genes (135): ADCY6, VIM, KDM4A, CDH5, BACH1, TGIF1, PAK4, ABL2, ENG, ATF4, TSPAN14, RBFOX2, DMD, LOXL2, UHRF1, PIEZO1, TNF, COL5A2, TBCA, HNRNPK, MAGEA3, ARFIP1, TBXT, NR5A2, PIK3C2B, ETV1, KLF6, EIF3A, GSTP1, NR1I2, PTEN, SPRED1, CDK8, CHD9, ESR1, ILF2, CALCR, WNT1, BMF, NR0B1, BTK, S100B, ULK1, DAB2, TRIM71, YES1, CDC7, MYO1D, SIVA1, RELA, RAD50, TLR4, SLC11A2, AR, SNX6, PAX3, MRE11, BMI1, ATF6, RASSF1, HDGF, DVL1, ACSL4, KLF12, HDAC9, TGFB2, TSPYL2, NLN, SOCS1, NEDD9, CKAP5, HDAC2, CEBPB, FOXE1, PSAP, TBK1, ADAM9, DAPK3, DYRK2, MAP3K9, NUMB, MYC, HIPK1, ABCA1, IL6R, HIF3A, TCF21, SMAD3, LCOR, PTTG1, MYADM, FMR1, PAM, NFAT5, ID1, SPRY2, AKT2, YBX1, CCL5, PURA, RASSF2, PRKCH, CCNG1, CARM1, HDAC8, ABCB9, SOCS6, GREM1, SMAD5, YWHAZ, ZNF513, DIRAS3, FBN2, BMPR1B, PIK3CD, NCAM1, SLC34A2, LDLR, ZBTB4, NFYC, FGFR3, FUT8, NCOR2, NFIB, RAC1, COL1A2, OXTR, ATR, HOXA1, FXN, TTK, PRKACB, TFRC, DR1, TNIP2

Column: mmc5.xlsx-TotalGO-Unnamed_476
Caption: Multimedia component 5
Genes (138): WEE1, SMN1, ZFPM2, SP1, VEGFA, INPP5J, SIRT7, MYC, SMAD3, ESR1, OTUD7B, CREG1, TP73, KLF12, ULK1, FGFR1, ADRB1, RHOA, FOXP1, TAB2, BNIP3, TRAF3, FOXP3, DAPK3, CHUK, MYB, APAF1, ZNF28, AMOT, LRRFIP1, SMARCD1, HIF1AN, MRE11, TP53INP1, ATF6, MECP2, SRC, ITCH, XRCC5, NR1H3, NRP2, PBX1, ACVR1B, CCL5, FGG, NR0B1, UPF2, POR, PAX3, SH2B1, BECN1, KDM2B, NFAT5, G3BP2, UQCRFS1, SIVA1, SOCS3, RBFOX2, FOXN3, JMY, HELLS, CENPF, CACNB3, IFNB1, FKBP1B, CRTC1, QKI, REST, ZEB2, RAD21, AGO1, FLOT1, BMP2, FOXJ3, ZNF83, MSC, PROS1, PIK3CD, AKT1, KDM2A, SNAI3, GLUL, PRKDC, FOXO1, CCR6, SYNCRIP, NFIA, FGFR3, OTUB1, PDLIM5, TNFSF11, HDAC2, IER2, HIF3A, ABCA1, BCL6, CCN2, BDNF, SAP30L, SMAD1, TGFBR1, PRKG1, FEN1, NTRK3, MAP2K7, ERBB4, FMOD, TNFSF12, GADD45A, VLDLR, HSF2, PCNA, TSPYL2, PADI2, LIMK1, BAX, GRM4, LZTS1, ZFP36, PSAP, HSPA8, FANCA, TFAM, RAN, CD44, SATB1, NFATC2IP, PLCXD3, RYR3, BACE1, PRKCE, GNAI3, ZBTB11, IRF4, NEDD4L, YBX1, XIAP, KDM5B
